Paper: PMC5691892
Source: Rummagene, which extracts columns of genes from supplementary tables. Genes are given as human symbols even where the study used another organism, and not in the table's order.

Column: mmc3.xlsx-Table_S3bis-Table_S3_related_to_Figure_7_List_of_genes_belonging_to_the_shared_and_tumor_specific_Vav1_Zfp36l1_Zfp36l2_gene_signature
Caption: heatmap analyses; (2) overlap of the transcriptomes with a mouse Vav1−/− T-ALL-associated gene signature (**Table S3**)  Table S3. List of the Genes Belonging to the “Shared” and “Tumor-Specific” Vav1−/−/Zfp36l1−/−;Zfp36l2−/− Gene Signatures, Related to Figure 7
Genes (106): PIP4K2A CTDSP2 B3GNT5 RALGPS2 PUS7L STX7 KDM5B PTPN14 BTG2 HBP1 SOAT2 REEP1 RALGPS1 CYTIP RNF31 DGKE PSD3 RORC PRTG DOCK5 RPL15 DTX1 ZNRF1 POLR2E XRN1 CYFIP2 PIP4P2 KLHL24 ANTXR1 EPC1 BCL2L1 GLP1R RPF2 CASP6 SERINC5 NOP58 SLC9A7 CREM AVEN MARS2 SENP7 MIER1 PIP5K1B PPP3CA CHRNA9 DDC S100A9 RRP12 H1-2 PHLDA1 ATIC IPO5 PLXDC2 NLRC5 SLC9A9 STRA6 NEBL ORAI2 PDK2 ITGA5 PRRG4 PPT1 QTMAN CCPG1 TNFRSF1A HDGFL3 S100A8 PGM2L1 RRP15 PTGR1 CENPV GREB1 PDE8A DYNLT5 TET2 ESRP2 DGKG RIPOR1 TRA MR1 DUSP9 ICAM2 ATL2 YPEL5 DNAI4 CACNA1D GPATCH4 CDC42EP3 POLR2J2 SBF2 GLT8D1 GPRASP2 MXRA7 TM6SF1 IL17RA AIMP2 RPL13 IFNGR1 PCMTD1 MTHFD1L NFATC3 FBLN1 GSDME F2R ERRFI1 LRRC8C
